Paper: PMC11890735
Gene lists read by software from the paper's tables and supplementary files (Rummagene). Names were converted to human gene symbols, whatever the organism studied; row order is not kept.

Column: 41598_2025_Article_90549.nxml-Table_9-Gene
Genes (5): SOD1, NFE2L2, GAPDH, CAT, HMOX1
